Paper: PMC13718303
Gene lists read by software from the paper's tables and supplementary files (Rummagene). Names were converted to human gene symbols, whatever the organism studied; row order is not kept.

Column: v1.xml-Table_2-Gene_Name
Genes (15): AHCYL1, CALML5, CCT7, DSP, EEF1A1, EEF2, ENO1, HSP90AB1, HSPD1, MCCC1, PC, PCCA, PKM, SLC25A6, TUBA4A
